Paper: PMC4207489
Gene lists read by software from the paper's tables and supplementary files (Rummagene). Names were converted to human gene symbols, whatever the organism studied; row order is not kept.

Column: pcbi.1003908.s008.xlsx-Sheet1-Regulator
Caption: we discovered several interesting functions related to the selected regulators (enrichment FDR0.1; Table 2, **S3**)  Functional enrichments of predicted targets from the 18 selected regulators. (XLSX)  Click here for additional data file
Genes (12): CCNT2, CEBPB, PHF8, ZNF143, CHD1, ELF1, RFX5, BCLAF1, YY1, MAZ, ZBTB7A, REST

Column: pcbi.1003908.s008.xlsx-select-Regulator; pcbi.1003908.s008.xlsx-Sheet4-Regulator
Genes (7): CEBPB, PHF8, CCNT2, ZBTB7A, MAZ, ELF1, YY1
